Paper: PMC8287579
Gene lists read by software from the paper's tables and supplementary files (Rummagene). Names were converted to human gene symbols, whatever the organism studied; row order is not kept.

Column: Data_Sheet_1.xlsx-T_S4_Expression-Unnamed_1
Caption: in the WHO laboratory manual (World Health Organization., 2010) and are partially presented in **Supplementary Table 1**  Click here for additional data file
Genes (126): ABLIM1, ADCY10, AHR, AHRR, AK7, AKAP4, APOB, AR, ARMC2, ART3, ATM, AURKC, BCL2, BSCL2, CATSPER1, CATSPER2, CATSPER3, CATSPER4, CCDC9, CDC42BPA, CFAP251, CFAP43, CFAP44, CFAP65, CFAP69, CFAP70, CFAP91, CFTR, CYP17A1, CYP1A1, DAZ1, DAZ2, DICER1, DMC1, DMRT1, DNAH1, DNAH11, DNAH17, DNAH5, DNAI1, DNMT1, DNMT3B, DPY19L2, EPHX2, EPSTI1, ETV5, FANCM, FBXO43, FSIP2, GNAO1, GSTM1, GSTT1, HLA-DRA, HSF2, IFT140, KIT, KITLG, KLHL10, M1AP, MEIOB, MLH3, MSH5, MSMB, MT-ATP6, MT-ATP8, MT-CO1, MT-CO2, MT-CO3, MTHFR, MTRR, NANOS1, NFE2L2, NOS3, NPAS2, NR0B1, NR5A1, OR2W3, PACRG, PARP1, PICK1, PIWIL3, PIWIL4, PLA2G6, PLK4, PMS2, PON1, PON2, PPP2R3C, PRM1, PSAT1, PYGO2, QRICH2, RBMX, REC8, SEPTIN12, SIRPA, SIRPG, SLC16A7, SLC26A8, SOHLH1, SOX5, SOX6, SPATA16, SPINK2, SPO11, SRSF6, STAG3, STRA8, STX2, SYCE1, SYCE1L, SYCP2, SYCP3, TDRD9, TEX11, TEX14, TEX15, TSPYL1, TTC29, USP8, USP9Y, WT1, XRCC2, YBX2, ZMYND15, ZPBP

Column: Data_Sheet_1.xlsx-T_S7_GO_BP_other-Unnamed_9
Caption: in the WHO laboratory manual (World Health Organization., 2010) and are partially presented in **Supplementary Table 1**  Click here for additional data file
Genes (30): AHR, APOB, ATM, BCL2, CFTR, CYP1A1, DNMT1, EPHX2, ETV5, GNAO1, GSTM1, GSTT1, HLA-DRA, KIT, MEIOB, MLH3, MSH5, MTHFR, NFE2L2, NOS3, NPAS2, PARP1, PICK1, PLA2G6, PMS2, PON1, PON2, REC8, SRSF6, STX2

Column: Data_Sheet_1.xlsx-T_S8_response_to_stress-Unnamed_8
Caption: in the WHO laboratory manual (World Health Organization., 2010) and are partially presented in **Supplementary Table 1**  Click here for additional data file
Genes (44): AHR, APOB, ATM, BCL2, CATSPER1, CATSPER2, CATSPER3, CATSPER4, CFTR, CYP1A1, DMC1, DNMT1, DNMT3B, EPHX2, ETV5, FANCM, GNAO1, GSTM1, GSTT1, HLA-DRA, KIT, MEIOB, MLH3, MSH5, MTHFR, NFE2L2, NOS3, NPAS2, NR0B1, PACRG, PARP1, PICK1, PLA2G6, PMS2, PON1, PON2, REC8, SPO11, SRSF6, STRA8, STX2, TEX15, WT1, XRCC2
